Paper: PMC11229737
Gene lists read by software from the paper's tables and supplementary files (Rummagene). Names were converted to human gene symbols, whatever the organism studied; row order is not kept.

Column: TVEQ_A_2371609_SM0952.docx-1-Gene_names
Genes (7): ATP2B1, CALB1, S100G, SLC8A1, TRPV5, TRPV6, VDR
